Paper: PMC12339703
Source: Rummagene, which extracts columns of genes from supplementary tables. Genes are given as human symbols even where the study used another organism, and not in the table's order.

Column: 41598_2025_13918_MOESM9_ESM.xlsx-Sheet1-Gene_symbol
Genes (1855): A2M, A2ML1, AAGAB, ABAT, ABCA1, ABCB1, ABCB11, ABCC2, ABL1, ABTB1, ABTB3, ACACA, ACE, ACHE, ACOX1, ACR, ACSL3, ACTA1, ACTA2, ACTB, ACTBL2, ACTC1, ACTG1, ACTG2, ACTL10, ACTL6A, ACTL6B, ACTL7A, ACTL7B, ACTL8, ACTL9, ACTR10, ACTR1A, ACTR1B, ACTR2, ACTR3, ACTR3B, ACTR3C, ACTR8, ACTRT1, ACTRT2, ACTRT3, ADAM19, ADAMTS13, ADCY2, ADGRD1, ADGRD2, ADGRE1, ADGRE2, ADGRE3, ADGRF1, ADGRF3, ADGRF4, ADGRF5, ADGRG2, ADGRG3, ADGRG4, ADGRG5, ADGRG6, ADGRG7, ADGRL1, ADGRL2, ADGRL3, ADGRL4, ADRA1A, ADRA1D, ADRA2A, ADRB1, ADRB2, ADTRP, AEBP2, AFP, AGA, AHSA1, AKR1B1, AKR1C3, AKT1, ALB, ALDH1A1, ALG5, ALOX5, ALPI, ALPL, AMHR2, AMIGO1, AMIGO2, ANGPT1, ANGPT2, ANGPT4, ANK1, ANK2, ANK3, ANKDD1B, ANKEF1, ANKFY1, ANKHD1, ANKK1, ANKRA2, ANKRD1, ANKRD10, ANKRD16, ANKRD17, ANKRD18A, ANKRD18B, ANKRD2, ANKRD22, ANKRD23, ANKRD24, ANKRD26, ANKRD27, ANKRD28, ANKRD29, ANKRD30A, ANKRD30B, ANKRD30BL, ANKRD35, ANKRD36, ANKRD36C, ANKRD37, ANKRD39, ANKRD42, ANKRD44, ANKRD46, ANKRD49, ANKRD50, ANKRD52, ANKRD53, ANKRD54, ANKRD55, ANKRD6, ANKRD60, ANKRD61, ANKRD63, ANKRD65, ANKRD66, ANKRD7, ANKRD9, ANKS1A, ANKS1B, ANKS3, ANKS4B, ANKS6, APAF1, APC, APCS, APEH, APOH, APP, AR, ARC, ARGLU1, ARHGEF7, ARSD, ARSF, ARSG, ARSJ, ARSK, ARSL, ARTN, ASB1, ASB10, ASB11, ASB12, ASB13, ASB14, ASB15, ASB16, ASB18, ASB2, ASB4, ASB5, ASB6, ASB7, ASB8, ASB9, ASCL1, ASH1L, ASPG, ASZ1, ATF3, ATF4, ATG5, ATM, ATP5F1B, ATRNL1, AZGP1, AZU1, BACE1, BAD, BAG3, BAK1, BAMBI, BANP, BARD1, BAX, BCHE, BCL11B, BCL2, BCL2L1, BCL3, BCL6B, BCLAF1, BDKRB1, BGLAP, BID, BIRC2, BIRC5, BLCAP, BNIP2, BNIP3, BNIP3L, BRCA1, BSPH1, BTF3, BTK, C1RL, C1S, C2, C4A, C4B, C6, C7, C8A, C8B, CA10, CA11, CA12, CA13, CA14, CA2, CA3, CA4, CA5A, CA5B, CA6, CA7, CA8, CACNA1H, CALCA, CALCB, CALM3, CAPZA2, CARTPT, CASKIN1, CASKIN2, CASP3, CASP4, CASP7, CASP8, CASP9, CASQ1, CASQ2, CATSPER1, CBL, CBR3, CBR4, CBS, CCDC159, CCDC167, CCK, CCNA2, CCNB1, CCND1, CCND2, CCR5, CD1B, CD2, CD24, CD276, CD4, CD40, CD40LG, CD44, CD46, CD59, CD80, CD86, CDC25C, CDK2, CDK4, CDK6, CDKN1A, CDKN1B, CDKN2A, CDKN2B, CDKN2C, CDKN2D, CELA1, CELA2A, CELA2B, CELA3B, CES1, CFB, CFD, CFH, CFI, CFL1, CFLAR, CGA, CGREF1, CHAT, CHDH, CHEK2, CHGA, CHKA, CHKB, CHRFAM7A, CHRM1, CHRM3, CHRNA1, CHRNA10, CHRNA3, CHRNA4, CHRNA5, CHRNA6, CHRNA7, CHRNA9, CHRNB1, CHRNB2, CHRNB3, CHRNB4, CHRND, CHRNE, CHRNG, CKS1B, CLC, CLCC1, CLCN1, CLCN2, CLCN3, CLCN4, CLCN7, CLCNKA, CLEC2B, CLMP, CMA1, CNN3, CNR1, CNTN1, COL10A1, COL11A1, COL14A1, COL16A1, COL17A1, COL18A1, COL1A1, COL20A1, COL22A1, COL23A1, COL24A1, COL25A1, COL27A1, COL3A1, COL5A2, COL5A3, COL6A5, COL6A6, COL9A1, COL9A2, COL9A3, COLQ, CORIN, CORT, COX5A, CPT1A, CRAT, CRCT1, CREB1, CRELD2, CSF1, CSF2, CSF2RA, CSF2RB, CTCF, CTCFL, CTNNB1, CTRB2, CTRC, CTRL, CTSD, CTSG, CTSH, CTTNBP2, CUBN, CXADR, CXCL8, CXCR4, CYCS, CYP11A1, CYP19A1, CYP1A2, CYP2C19, CYP2C9, CYP2D6, CYP2E1, CYP4F3, DAZAP1, DCAF16, DCC, DCP2, DDB1, DDX3X, DEDD, DEFB129, DFFA, DFFB, DGKD, DHFR, DHPS, DNASE1, DNASE1L2, DNASE2, DNMT1, DPEP1, DPP4, DPP7, DRD1, DUOX2, DVL2, DYNC1LI2, E2F1, E2F4, E4F1, EDN1, EDNRA, EEF1E1, EEF2, EFNA2, EFNA3, EGF, EGFR, EHMT1, EHMT2, EIF6, ELANE, ELL2, ELSPBP1, EML4, EMP1, ENOX2, ENPP1, ENPP2, ENPP3, ENPP4, ENPP5, ENPP6, ENPP7, ENTPD3, EP300, EPHA3, EPHB3, EPOR, ERBB2, ERBB4, ERG, ERMAP, ERN1, ESPN, ESPNL, ESR1, ESR2, ETNK1, ETNK2, EVA1C, EVPLL, EZH2, F10, F11, F12, F2, F2RL1, F7, F9, FABP1, FABP4, FABP5, FAM20A, FAM20B, FAM20C, FANK1, FAS, FAT2, FBN3, FBXO2, FBXO44, FBXO6, FCAR, FCER2, FCGR2A, FCGR3A, FCGR3B, FEM1A, FEM1B, FEM1C, FEZ1, FEZF1, FEZF2, FGF20, FIZ1, FLRT2, FLT1, FLT3, FLT4, FMO1, FMO2, FMO3, FMO4, FN1, FNDC1, FOS, FOSB, FOXA1, FPGT-TNNI3K, FSCN1, FSD2, FXYD2, FYN, G6PC1, GABBR1, GABBR2, GABPB1, GABPB2, GABRA1, GADD45A, GAL, GALC, GALNT12, GALNT13, GALNT15, GALNT17, GALNT18, GALNT4, GALNT5, GALNT6, GALNT7, GALNT8, GALNT9, GALNTL5, GALNTL6, GAP43, GAPDH, GAST, GATA1, GATA2, GATM, GCG, GDF1, GDF15, GFAP, GFI1, GFI1B, GFRA3, GJA1, GLB1L, GLB1L2, GLI4, GLIS1, GLIS2, GLTP, GLUD1, GLUL, GNG10, GOLGA4, GOT1, GPNMB, GPR50, GRAMD1B, GRIA1, GRIA2, GRIA4, GRIK1, GRIK2, GRIK3, GRIK5, GRIN2A, GSDMA, GSK3B, GSPT1, GSPT2, GSTM1, GSTP1, GTF2H1, GTF3A, GTF3C4, GYPA, GZF1, GZMA, GZMB, GZMH, GZMK, GZMM, HABP2, HACE1, HAVCR1, HBB, HCRT, HDAC2, HDAC7, HDDC2, HERC5, HEXB, HEY1, HGF, HGFAC, HIC1, HIC2, HIF1A, HINT1, HLA-A, HLA-B, HLA-C, HLA-DMA, HLA-DQA1, HLA-DRB1, HLA-F, HLA-G, HMGCR, HMOX1, HNRNPH2, HOXB9, HP, HP1BP3, HPGDS, HPN, HPR, HPX, HRAS, HSD3B2, HSP90AA1, HSP90B1, HSPA5, HTR2A, HTR3B, HTR3C, HTR3D, HTR3E, HTR7, HUS1, HYAL1, ICAM1, ICAM5, IFI44, IFI44L, IFNAR1, IFNG, IFNL1, IFNLR1, IGDCC4, IGF1, IGF1R, IGFBP1, IGHMBP2, IGSF3, IGSF9B, IKBKG, IKZF1, IKZF2, IKZF3, IKZF4, IKZF5, IL10, IL12B, IL13, IL1A, IL1B, IL2, IL21, IL21R, IL22, IL22RA1, IL2RA, IL2RB, IL2RG, IL34, IL3RA, IL4, IL6, IL7, IL9, ILK, IMMP1L, IMMP2L, ING3, INMT, INS, INS-IGF2, INSR, INVS, IRAK1, IRAK3, IRAK4, ISYNA1, ITGA2B, ITGAL, ITGB1, JAK1, JAK2, JAML, JUN, JUNB, KANK1, KANK3, KANK4, KCNH2, KDM7A, KDR, KIDINS220, KIF21B, KIRREL1, KIRREL2, KIRREL3, KLB, KLF1, KLF10, KLF15, KLF16, KLF17, KLF6, KLF7, KLF8, KLK1, KLK10, KLK11, KLK12, KLK13, KLK14, KLK15, KLK2, KLK3, KLK4, KLK5, KLK6, KLK7, KLK8, KLK9, KLKB1, KMT2A, KMT2B, KMT2C, KMT2E, KMT5A, KRABD1, KRABD4, KRABD5, KRT15, KRT6B, KRT80, KRT85, LAMA1, LAMA2, LAMA3, LAMA5, LAMB1, LAMB3, LAMB4, LAMC1, LCAT, LCE1B, LCK, LCTL, LDLR, LEP, LGALS1, LGALS12, LGALS13, LGALS14, LGALS16, LGALS4, LGALS9B, LGALS9C, LGALSL, LITAF, LMAN2L, LMTK1, LPA, LPL, LRIT1, LTF, LY86, LYZ, M6PR, MADD, MAFB, MAN1A2, MAN1C1, MAN2A2, MAN2B1, MAN2B2, MAOB, MAP2, MAP2K1, MAP3K20, MAP3K7, MAPK1, MAPK3, MAPK9, MASP1, MASP2, MAZ, MCL1, MDM2, MECOM, MED24, MED28, MEFV, MEGF9, MELTF, MEP1B, MET, MGAT2, MIB1, MLPH, MMP1, MMP13, MMP15, MMP16, MMP17, MMP19, MMP2, MMP20, MMP21, MMP23B, MMP25, MMP26, MMP3, MMP7, MMP8, MMP9, MOGAT2, MPHOSPH8, MR1, MS4A2, MSMO1, MST1, MST1R, MTA1, MTA3, MTIF2, MTRR, MUC4, MYC, MYNN, MZF1, N4BP2, NANOG, NAT10, NCOA1, NCOA2, NDOR1, NDUFA5, NDUFS4, NECTIN1, NECTIN2, NECTIN3, NEFM, NEO1, NEUROD1, NFATC1, NFE2L2, NFKB1, NFKB2, NFKBIA, NFKBIB, NFKBID, NFKBIE, NFKBIZ, NGF, NHERF2, NHLRC4, NIBAN1, NIN, NKPD1, NKRF, NLGN1, NLGN2, NLGN3, NLGN4Y, NOS1, NOS2, NOS3, NOTCH1, NOTCH2, NOTCH3, NOTCH4, NOX3, NPAS3, NPC1, NPEPPS, NQO1, NQO2, NR1H4, NR3C1, NR3C2, NRARP, NRL, NSD1, NSD2, NSD3, NTNG1, NTRK1, NTSR1, NUDT11, NUDT14, NUDT5, NUDT7, NUDT8, NUF2, OAS1, OCLN, ODC1, OGT, OLFM4, OLFML1, OLFML2A, OLFML2B, OPCML, OPRD1, OPRK1, OPRM1, ORC2, OSR1, OVCH1, P2RX1, P2RX3, P2RX5, P2RX6, PANK3, PAPLN, PATZ1, PAX8, PCNA, PCTP, PCYT1A, PCYT1B, PDGFRB, PDHX, PDLIM3, PEG3, PER2, PGM1, PGP, PGR, PHF11, PHF21A, PHF3, PHF7, PIDD1, PIGF, PIGN, PIK3C3, PIP, PKIA, PLA2G1B, PLA2G6, PLAG1, PLAGL2, PLAT, PLAU, PLAUR, PLB1, PLBD1, PLBD2, PLD1, PLD2, PLD4, PLD6, PLG, PLK1, PLXNA2, PLXNB1, PNMA1, PNN, PNPLA4, POC1B-GALNT4, POGZ, POLD1, POMC, PON1, PON2, PON3, POR, POSTN, POTEB, POTEB2, POTEC, POTED, POTEE, POTEH, POTEI, POTEJ, POU2AF1, POU2F1, PPARA, PPARD, PPARG, PPP1R12A, PPP1R12C, PPP1R14A, PPP1R16A, PPP1R16B, PPP1R27, PRDM10, PRDM13, PRDM14, PRDM15, PRDM16, PRDM6, PRDM8, PRDM9, PRDX6, PRG4, PRKACA, PRKCA, PRKCD, PRKCZ, PRKDC, PRKN, PRLH, PROM2, PROX1, PROZ, PRPF38B, PRSS1, PRSS12, PRSS21, PRSS22, PRSS27, PRSS3, PRSS33, PRSS36, PRSS37, PRSS38, PRSS48, PRSS50, PRSS53, PRSS54, PRSS55, PRSS57, PRSS58, PRSS8, PRTG, PRTN3, PSMD10, PSMD3, PSME3, PTBP2, PTDSS1, PTEN, PTGER3, PTGES, PTGS1, PTGS2, PTPRA, PTPRG, PTPRZ1, PTX3, QPCT, QPCTL, RAB6A, RAB9A, RAC1, RAD9A, RAET1E, RAF1, RAI14, RAN, RB1, RBAK, RBFOX2, RBP2, REL, RELA, RELN, REN, REPIN1, REST, REV1, RFPL1, RFPL2, RFPL3, RFPL4A, RFPL4AL1, RFPL4B, RFXANK, RFXAP, RHO, RIPK1, RIPK2, RIPK4, RNASEL, RNF112, RNF135, RNF186, RNF39, RPS25, RPS6KA3, RREB1, RUNX1T1, RUNX2, RXRA, RXRB, S100A10, S100A14, S100A2, S100A4, SACK1F, SAMD7, SCAND1, SCAND3, SCGB2B2, SCN5A, SCP2, SDK1, SEC11A, SEC11C, SEC61G, SELE, SEMA3D, SEMA3E, SEMA4A, SEMA4C, SEMA4F, SEMA5A, SEMA5B, SEMA6C, SEMA6D, SEMA7A, SERINC3, SERPINE1, SETBP1, SETD1A, SETD1B, SETDB1, SETDB2, SETMAR, SFN, SH2D2A, SH3KBP1, SH3RF3, SHANK1, SHANK2, SIRT1, SIVA1, SLC12A2, SLC12A3, SLC12A6, SLC12A8, SLC12A9, SLC22A5, SLC25A48, SLC2A4, SLC32A1, SLC35A1, SLC36A2, SLC36A3, SLC36A4, SLC37A2, SLC38A1, SLC38A10, SLC38A11, SLC38A6, SLC38A7, SLC38A8, SLC38A9, SLC39A6, SLC44A1, SLC44A2, SLC44A3, SLC44A5, SLC5A12, SLC5A5, SLC5A6, SLC5A8, SLC6A2, SLC6A3, SLC6A4, SLC7A11, SLC7A13, SLC7A14, SLC7A3, SLC7A5, SLC7A6, SLC7A7, SLC8B1, SLCO2A1, SLPI, SMAD2, SMAD3, SMAD7, SMAD9, SMC1A, SMYD1, SMYD4, SMYD5, SNAPC3, SNCA, SNCAIP, SNUPN, SOD1, SOWAHC, SP1, SP110, SP140, SP140L, SP2, SP3, SP4, SP5, SP6, SP8, SP9, SPDEF, SPI1, SPOCK1, SPRR2D, SRC, SRPX2, SS18L2, ST14, STAC, STAR, STAT1, STAT2, STAT3, STAT5B, STEAP1, STK25, STXBP3, SUMO4, SUV39H1, SYK, SYNPO, TAC1, TACR1, TAF7, TAGLN2, TANC1, TANC2, TARDBP, TCF20, TCFL5, TEK, TEP1, TERF2, TERT, TF, TFDP1, TFRC, TGFA, TGFB1, TGFBR3, TGIF1, TH, THOC1, TIMM17A, TIMP1, TIMP3, TIMP4, TINAGL1, TIPARP, TLR4, TM7SF2, TMEM41B, TMPRSS11A, TMPRSS11B, TMPRSS11D, TMPRSS11E, TMPRSS11F, TMPRSS12, TMPRSS13, TMPRSS15, TMPRSS2, TMPRSS3, TMPRSS4, TMPRSS5, TMPRSS6, TMPRSS7, TMPRSS9, TNF, TNFRSF10A, TNFRSF1A, TNFRSF25, TNFRSF6B, TNFSF10, TNFSF11, TNFSF14, TNKS, TNKS2, TOB1, TONSL, TOP1, TOP2A, TOPBP1, TP53, TPI1, TPSAB1, TPSD1, TPSG1, TRAF3, TRAF4, TREM1, TRIB1, TRIB2, TRIM10, TRIM11, TRIM15, TRIM17, TRIM26, TRIM31, TRIM34, TRIM4, TRIM40, TRIM41, TRIM43, TRIM48, TRIM49, TRIM49B, TRIM49C, TRIM51, TRIM58, TRIM6-TRIM34, TRIM60, TRIM61, TRIM64B, TRIM64C, TRIM66, TRIM68, TRIM69, TRIM7, TRIM72, TRIM73, TRIM74, TRIML1, TRIML2, TRIP11, TRNP1, TRPM2, TRPV1, TRPV2, TRPV3, TRPV4, TRPV5, TRPV6, TSHR, TUT4, TWIST1, TYR, TYW1, UACA, UBA2, UBE2I, UCP1, UFM1, UNC119, UNC5B, UQCRFS1, USH2A, VCAM1, VCAN, VEGFA, VEGFD, VIM, VNN1, VRK2, VSIG4, VTCN1, WIZ, WNT5A, WNT7B, XDH, XIAP, XPO5, YES1, YY2, ZBTB12, ZBTB14, ZBTB2, ZBTB22, ZBTB26, ZBTB3, ZBTB32, ZBTB33, ZBTB34, ZBTB37, ZBTB39, ZBTB4, ZBTB40, ZBTB41, ZBTB42, ZBTB43, ZBTB44, ZBTB45, ZBTB46, ZBTB47, ZBTB48, ZBTB49, ZBTB5, ZBTB6, ZBTB7B, ZBTB8A, ZBTB9, ZCCHC9, ZDHHC13, ZDHHC17, ZFAT, ZFP1, ZFP14, ZFP2, ZFP28, ZFP3, ZFP30, ZFP37, ZFP41, ZFP42, ZFP57, ZFP62, ZFP64, ZFP69, ZFP69B, ZFP82, ZFP90, ZFP91, ZFP92, ZFPM1, ZFPM2, ZFR, ZIC1, ZIC3, ZIC4, ZIC5, ZIK1, ZIM3, ZKSCAN2, ZKSCAN3, ZKSCAN4, ZKSCAN5, ZKSCAN7, ZKSCAN8, ZMYND8, ZNF100, ZNF101, ZNF106, ZNF107, ZNF112, ZNF114, ZNF121, ZNF124, ZNF132, ZNF133, ZNF134, ZNF135, ZNF136, ZNF138, ZNF14, ZNF140, ZNF142, ZNF143, ZNF146, ZNF154, ZNF155, ZNF157, ZNF16, ZNF160, ZNF169, ZNF17, ZNF174, ZNF175, ZNF18, ZNF181, ZNF184, ZNF189, ZNF19, ZNF197, ZNF20, ZNF205, ZNF208, ZNF211, ZNF213, ZNF214, ZNF215, ZNF22, ZNF221, ZNF222, ZNF223, ZNF224, ZNF225, ZNF227, ZNF23, ZNF230, ZNF233, ZNF234, ZNF235, ZNF236, ZNF24, ZNF248, ZNF25, ZNF250, ZNF251, ZNF253, ZNF254, ZNF256, ZNF257, ZNF263, ZNF264, ZNF268, ZNF273, ZNF276, ZNF28, ZNF280A, ZNF280C, ZNF280D, ZNF281, ZNF283, ZNF284, ZNF286A, ZNF287, ZNF292, ZNF296, ZNF3, ZNF30, ZNF300, ZNF302, ZNF304, ZNF311, ZNF317, ZNF319, ZNF32, ZNF320, ZNF322, ZNF324, ZNF324B, ZNF329, ZNF333, ZNF334, ZNF335, ZNF33A, ZNF34, ZNF341, ZNF343, ZNF345, ZNF347, ZNF35, ZNF350, ZNF354A, ZNF354B, ZNF354C, ZNF362, ZNF366, ZNF37A, ZNF382, ZNF383, ZNF384, ZNF391, ZNF394, ZNF396, ZNF397, ZNF398, ZNF404, ZNF407, ZNF408, ZNF41, ZNF410, ZNF414, ZNF415, ZNF416, ZNF417, ZNF418, ZNF419, ZNF420, ZNF423, ZNF425, ZNF426, ZNF429, ZNF43, ZNF431, ZNF432, ZNF433, ZNF436, ZNF439, ZNF440, ZNF441, ZNF444, ZNF445, ZNF446, ZNF449, ZNF454, ZNF460, ZNF461, ZNF462, ZNF467, ZNF468, ZNF469, ZNF470, ZNF471, ZNF473, ZNF479, ZNF48, ZNF480, ZNF483, ZNF484, ZNF485, ZNF486, ZNF490, ZNF491, ZNF493, ZNF496, ZNF497, ZNF500, ZNF501, ZNF502, ZNF507, ZNF510, ZNF512, ZNF513, ZNF514, ZNF516, ZNF517, ZNF518B, ZNF519, ZNF521, ZNF524, ZNF525, ZNF526, ZNF527, ZNF528, ZNF529, ZNF530, ZNF532, ZNF534, ZNF536, ZNF540, ZNF541, ZNF543, ZNF546, ZNF547, ZNF548, ZNF549, ZNF550, ZNF551, ZNF552, ZNF554, ZNF555, ZNF556, ZNF557, ZNF558, ZNF559, ZNF559-ZNF177, ZNF560, ZNF563, ZNF564, ZNF565, ZNF566, ZNF567, ZNF568, ZNF569, ZNF57, ZNF570, ZNF571, ZNF572, ZNF574, ZNF575, ZNF576, ZNF577, ZNF578, ZNF579, ZNF580, ZNF581, ZNF582, ZNF583, ZNF584, ZNF585A, ZNF585B, ZNF586, ZNF587, ZNF587B, ZNF589, ZNF592, ZNF594, ZNF596, ZNF597, ZNF599, ZNF600, ZNF605, ZNF606, ZNF607, ZNF610, ZNF611, ZNF613, ZNF614, ZNF615, ZNF616, ZNF619, ZNF620, ZNF621, ZNF624, ZNF625, ZNF626, ZNF628, ZNF629, ZNF630, ZNF641, ZNF644, ZNF646, ZNF648, ZNF649, ZNF652, ZNF653, ZNF655, ZNF66, ZNF660, ZNF662, ZNF664, ZNF667, ZNF668, ZNF669, ZNF670, ZNF671, ZNF672, ZNF674, ZNF675, ZNF676, ZNF677, ZNF678, ZNF679, ZNF680, ZNF681, ZNF682, ZNF684, ZNF687, ZNF688, ZNF689, ZNF69, ZNF695, ZNF696, ZNF697, ZNF699, ZNF70, ZNF700, ZNF701, ZNF705A, ZNF705B, ZNF705D, ZNF705G, ZNF707, ZNF708, ZNF709, ZNF71, ZNF710, ZNF711, ZNF713, ZNF714, ZNF716, ZNF721, ZNF724, ZNF726, ZNF728, ZNF729, ZNF732, ZNF736, ZNF737, ZNF738, ZNF740, ZNF746, ZNF747, ZNF749, ZNF75A, ZNF75D, ZNF76, ZNF763, ZNF764, ZNF765, ZNF766, ZNF77, ZNF770, ZNF771, ZNF772, ZNF773, ZNF774, ZNF775, ZNF776, ZNF777, ZNF778, ZNF780A, ZNF780B, ZNF782, ZNF783, ZNF784, ZNF785, ZNF786, ZNF787, ZNF789, ZNF790, ZNF791, ZNF792, ZNF793, ZNF799, ZNF80, ZNF800, ZNF805, ZNF808, ZNF81, ZNF813, ZNF814, ZNF816, ZNF816-ZNF321P, ZNF823, ZNF827, ZNF829, ZNF83, ZNF831, ZNF835, ZNF836, ZNF837, ZNF841, ZNF843, ZNF844, ZNF845, ZNF846, ZNF850, ZNF852, ZNF853, ZNF860, ZNF862, ZNF865, ZNF875, ZNF878, ZNF879, ZNF880, ZNF90, ZNF92, ZNF93, ZNF98, ZNF99, ZSCAN1, ZSCAN10, ZSCAN12, ZSCAN16, ZSCAN18, ZSCAN2, ZSCAN21, ZSCAN22, ZSCAN23, ZSCAN25, ZSCAN29, ZSCAN30, ZSCAN31, ZSCAN32, ZSCAN4, ZSCAN5A, ZSCAN5B, ZSCAN5C, ZSCAN9, ZXDA, ZXDB, ZXDC

Column: 41598_2025_13918_MOESM9_ESM.xlsx-Sheet1-Ensembl_id
Genes (1847): A2M, A2ML1, AAGAB, ABAT, ABCA1, ABCB1, ABCB11, ABCC2, ABL1, ABTB1, ABTB3, ACACA, ACE, ACHE, ACOX1, ACR, ACSL3, ACTA1, ACTA2, ACTB, ACTBL2, ACTC1, ACTG1, ACTG2, ACTL6A, ACTL6B, ACTL7A, ACTL7B, ACTL8, ACTL9, ACTR10, ACTR1A, ACTR1B, ACTR2, ACTR3, ACTR3B, ACTR3C, ACTR8, ACTRT1, ACTRT2, ACTRT3, ADAM19, ADAMTS13, ADCY2, ADGRD1, ADGRD2, ADGRE1, ADGRE2, ADGRE3, ADGRF1, ADGRF3, ADGRF4, ADGRF5, ADGRG2, ADGRG3, ADGRG4, ADGRG5, ADGRG6, ADGRG7, ADGRL1, ADGRL2, ADGRL3, ADGRL4, ADRA1A, ADRA1D, ADRA2A, ADRB1, ADRB2, ADTRP, AEBP2, AFP, AGA, AHSA1, AKR1B1, AKR1C3, AKT1, ALB, ALDH1A1, ALG5, ALOX5, ALPI, ALPL, AMHR2, AMIGO1, AMIGO2, ANGPT1, ANGPT2, ANGPT4, ANK1, ANK2, ANK3, ANKDD1B, ANKEF1, ANKFY1, ANKHD1, ANKK1, ANKRA2, ANKRD1, ANKRD10, ANKRD16, ANKRD17, ANKRD18A, ANKRD18B, ANKRD2, ANKRD22, ANKRD23, ANKRD24, ANKRD26, ANKRD27, ANKRD28, ANKRD29, ANKRD30A, ANKRD30B, ANKRD30BL, ANKRD35, ANKRD36, ANKRD36C, ANKRD37, ANKRD39, ANKRD42, ANKRD44, ANKRD46, ANKRD49, ANKRD50, ANKRD52, ANKRD53, ANKRD54, ANKRD55, ANKRD6, ANKRD60, ANKRD61, ANKRD63, ANKRD65, ANKRD66, ANKRD7, ANKRD9, ANKS1A, ANKS1B, ANKS3, ANKS4B, ANKS6, APAF1, APC, APCS, APEH, APOH, APP, AR, ARC, ARGLU1, ARHGEF7, ARSD, ARSF, ARSG, ARSJ, ARSK, ARTN, ASB1, ASB10, ASB11, ASB12, ASB13, ASB14, ASB15, ASB16, ASB18, ASB2, ASB4, ASB5, ASB6, ASB7, ASB8, ASB9, ASCL1, ASH1L, ASPG, ASZ1, ATF3, ATF4, ATG5, ATM, ATRNL1, AZGP1, AZU1, BACE1, BAD, BAG3, BAK1, BAMBI, BANP, BARD1, BAX, BCHE, BCL11B, BCL2, BCL2L1, BCL3, BCL6B, BCLAF1, BDKRB1, BGLAP, BID, BIRC2, BIRC5, BLCAP, BNIP2, BNIP3, BNIP3L, BRCA1, BSPH1, BTF3, BTK, C1RL, C1S, C2, C4A, C4B, C6, C7, C8A, C8B, CA10, CA11, CA12, CA13, CA14, CA2, CA3, CA4, CA5A, CA5B, CA6, CA7, CA8, CACNA1H, CALCA, CALCB, CALM3, CAPZA2, CARTPT, CASKIN1, CASKIN2, CASP3, CASP4, CASP7, CASP8, CASP9, CASQ1, CASQ2, CATSPER1, CBL, CBR3, CBR4, CBS, CCDC159, CCDC167, CCK, CCNA2, CCNB1, CCND1, CCND2, CCR5, CD1B, CD2, CD24, CD276, CD4, CD40, CD40LG, CD44, CD46, CD59, CD80, CD86, CDC25C, CDK2, CDK4, CDK6, CDKN1A, CDKN1B, CDKN2A, CDKN2B, CDKN2C, CDKN2D, CELA1, CELA2A, CELA2B, CELA3B, CERS1, CES1, CFB, CFD, CFH, CFI, CFL1, CFLAR, CGA, CGREF1, CHAT, CHDH, CHEK2, CHGA, CHKA, CHKB, CHRFAM7A, CHRM1, CHRM3, CHRNA1, CHRNA10, CHRNA3, CHRNA4, CHRNA5, CHRNA6, CHRNA7, CHRNA9, CHRNB1, CHRNB2, CHRNB3, CHRNB4, CHRND, CHRNE, CHRNG, CKS1B, CLC, CLCC1, CLCN1, CLCN2, CLCN3, CLCN4, CLCN7, CLCNKA, CLEC2B, CLMP, CMA1, CNN3, CNR1, CNTN1, COL10A1, COL11A1, COL14A1, COL16A1, COL17A1, COL18A1, COL1A1, COL20A1, COL22A1, COL23A1, COL24A1, COL25A1, COL27A1, COL3A1, COL5A2, COL5A3, COL6A5, COL6A6, COL9A1, COL9A2, COL9A3, COLQ, CORIN, CORT, COX5A, CPT1A, CRAT, CRCT1, CREB1, CRELD2, CSF1, CSF2, CSF2RA, CSF2RB, CTCF, CTCFL, CTNNB1, CTRB2, CTRC, CTRL, CTSD, CTSG, CTSH, CTTNBP2, CUBN, CXADR, CXCL8, CXCR4, CYCS, CYP11A1, CYP19A1, CYP1A2, CYP2C19, CYP2C9, CYP2D6, CYP2E1, CYP4F3, DAZAP1, DCAF16, DCC, DCP2, DDB1, DDX3X, DEDD, DEFB129, DFFA, DFFB, DGKD, DHFR, DHPS, DNASE1, DNASE1L2, DNASE2, DNMT1, DPEP1, DPP4, DPP7, DRD1, DUOX2, DVL2, DYNC1LI2, E2F1, E2F4, E4F1, EDN1, EDNRA, EEF1E1, EEF2, EFNA2, EFNA3, EGF, EGFR, EHMT1, EHMT2, EIF6, ELANE, ELL2, ELSPBP1, EML4, EMP1, ENOX2, ENPP1, ENPP2, ENPP3, ENPP4, ENPP5, ENPP6, ENPP7, ENTPD3, EP300, EPHA3, EPHB3, EPOR, ERBB2, ERBB4, ERG, ERMAP, ERN1, ESPN, ESPNL, ESR1, ESR2, ETNK1, ETNK2, EVA1C, EVPLL, EZH2, F10, F11, F12, F2, F2RL1, F7, F9, FABP1, FABP4, FABP5, FAM20A, FAM20B, FAM20C, FANK1, FAS, FAT2, FBN3, FBXO2, FBXO44, FBXO6, FCAR, FCER2, FCGR2A, FCGR3A, FCGR3B, FEM1A, FEM1B, FEM1C, FEZ1, FEZF1, FEZF2, FGF20, FIZ1, FLRT2, FLT1, FLT3, FLT4, FMO1, FMO2, FMO3, FMO4, FN1, FNDC1, FOS, FOSB, FOXA1, FPGT-TNNI3K, FSCN1, FSD2, FXYD2, FYN, G6PC1, GABBR1, GABBR2, GABPB1, GABPB2, GABRA1, GADD45A, GAL, GALC, GALNT12, GALNT13, GALNT15, GALNT17, GALNT18, GALNT4, GALNT5, GALNT6, GALNT7, GALNT8, GALNT9, GALNTL5, GALNTL6, GAP43, GAPDH, GAST, GATA1, GATA2, GATM, GCG, GDF15, GFAP, GFI1, GFI1B, GFRA3, GJA1, GLB1L, GLB1L2, GLI4, GLIS1, GLIS2, GLTP, GLUD1, GLUL, GNG10, GOLGA4, GOT1, GPNMB, GPR50, GRAMD1B, GRIA1, GRIA2, GRIA4, GRIK1, GRIK2, GRIK3, GRIK5, GRIN2A, GSDMA, GSK3B, GSPT1, GSPT2, GSTM1, GSTP1, GTF2H1, GTF3A, GTF3C4, GYPA, GZF1, GZMA, GZMB, GZMH, GZMK, GZMM, HABP2, HACE1, HAVCR1, HBB, HCRT, HDAC2, HDAC7, HDDC2, HERC5, HEXB, HEY1, HGF, HGFAC, HIC1, HIC2, HIF1A, HINT1, HLA-A, HLA-B, HLA-C, HLA-DMA, HLA-DQA1, HLA-DRB1, HLA-F, HLA-G, HMGCR, HMOX1, HNRNPH2, HOXB9, HP, HP1BP3, HPGDS, HPN, HPR, HPX, HRAS, HSD3B2, HSP90AA1, HSP90B1, HSPA5, HTR2A, HTR3B, HTR3C, HTR3D, HTR3E, HTR7, HUS1, HYAL1, ICAM1, ICAM5, IFI44, IFI44L, IFNAR1, IFNG, IFNL1, IFNLR1, IGDCC4, IGF1, IGF1R, IGFBP1, IGHMBP2, IGSF3, IGSF9B, IKBKG, IKZF1, IKZF2, IKZF3, IKZF4, IKZF5, IL10, IL12B, IL13, IL1A, IL1B, IL2, IL21, IL21R, IL22, IL22RA1, IL2RA, IL2RB, IL2RG, IL34, IL3RA, IL4, IL6, IL7, IL9, ILK, IMMP1L, IMMP2L, ING3, INMT, INS, INS-IGF2, INSR, INVS, IRAK1, IRAK3, IRAK4, ISYNA1, ITGA2B, ITGAL, ITGB1, JAK1, JAK2, JAML, JUN, JUNB, KANK1, KANK3, KANK4, KCNH2, KDM7A, KDR, KIDINS220, KIF21B, KIRREL1, KIRREL2, KIRREL3, KLB, KLF1, KLF10, KLF15, KLF16, KLF17, KLF6, KLF7, KLF8, KLK1, KLK10, KLK11, KLK12, KLK13, KLK14, KLK15, KLK2, KLK3, KLK4, KLK5, KLK6, KLK7, KLK8, KLK9, KLKB1, KMT2A, KMT2B, KMT2C, KMT2E, KMT5A, KRABD1, KRABD4, KRABD5, KRT15, KRT6B, KRT80, KRT85, LAMA1, LAMA2, LAMA3, LAMA5, LAMB1, LAMB3, LAMB4, LAMC1, LCAT, LCE1B, LCK, LCTL, LDLR, LEP, LGALS1, LGALS12, LGALS13, LGALS14, LGALS16, LGALS4, LGALS9B, LGALS9C, LGALSL, LITAF, LMAN2L, LMTK1, LPA, LPL, LRIT1, LTF, LY86, LYZ, M6PR, MADD, MAFB, MAN1A2, MAN1C1, MAN2A2, MAN2B1, MAN2B2, MAOB, MAP2, MAP2K1, MAP3K20, MAP3K7, MAPK1, MAPK3, MAPK9, MASP1, MASP2, MAZ, MCL1, MDM2, MECOM, MED24, MED28, MEFV, MEGF9, MELTF, MEP1B, MET, MGAT2, MIB1, MLPH, MMP1, MMP13, MMP15, MMP16, MMP17, MMP19, MMP2, MMP20, MMP21, MMP25, MMP26, MMP3, MMP7, MMP8, MMP9, MOGAT2, MPHOSPH8, MR1, MS4A2, MSMO1, MST1, MST1R, MTA1, MTA3, MTIF2, MTRR, MUC4, MYC, MYNN, MZF1, N4BP2, NANOG, NAT10, NCOA1, NCOA2, NDOR1, NDUFA5, NDUFS4, NECTIN1, NECTIN2, NECTIN3, NEFM, NEO1, NEUROD1, NFATC1, NFE2L2, NFKB1, NFKB2, NFKBIA, NFKBIB, NFKBID, NFKBIE, NFKBIZ, NGF, NHERF2, NHLRC4, NIN, NKRF, NLGN1, NLGN2, NLGN3, NLGN4Y, NOS1, NOS2, NOS3, NOTCH1, NOTCH2, NOTCH3, NOTCH4, NOX3, NPAS3, NPC1, NPEPPS, NQO1, NQO2, NR1H4, NR3C1, NR3C2, NRARP, NRL, NSD1, NSD2, NSD3, NTNG1, NTRK1, NTSR1, NUDT11, NUDT14, NUDT5, NUDT7, NUDT8, NUF2, OAS1, OCLN, ODC1, OGT, OLFM4, OLFML1, OLFML2A, OLFML2B, OPCML, OPRD1, OPRK1, OPRM1, ORC2, OSR1, OVCH1, P2RX1, P2RX3, P2RX5, P2RX6, PANK3, PAPLN, PATZ1, PAX8, PCNA, PCTP, PCYT1A, PCYT1B, PDGFRB, PDHX, PDLIM3, PEG3, PER2, PGM1, PGP, PGR, PHF11, PHF21A, PHF3, PHF7, PIDD1, PIGF, PIGN, PIK3C3, PIP, PKIA, PLA2G1B, PLA2G6, PLAG1, PLAGL2, PLAT, PLAU, PLAUR, PLB1, PLBD1, PLBD2, PLD1, PLD2, PLD4, PLD6, PLG, PLK1, PLXNA2, PLXNB1, PNMA1, PNN, PNPLA4, POC1B-GALNT4, POGZ, POLD1, POMC, PON1, PON2, PON3, POR, POSTN, POTEB, POTEB2, POTEC, POTED, POTEE, POTEH, POTEI, POTEJ, POU2AF1, POU2F1, PPARA, PPARD, PPARG, PPP1R12A, PPP1R12C, PPP1R14A, PPP1R16A, PPP1R16B, PPP1R27, PRDM10, PRDM13, PRDM14, PRDM15, PRDM16, PRDM6, PRDM8, PRDM9, PRDX6, PRG4, PRKACA, PRKCA, PRKCD, PRKCZ, PRKDC, PRKN, PRLH, PROM2, PROX1, PROZ, PRPF38B, PRSS1, PRSS12, PRSS21, PRSS22, PRSS27, PRSS3, PRSS33, PRSS36, PRSS37, PRSS38, PRSS48, PRSS50, PRSS53, PRSS54, PRSS55, PRSS57, PRSS58, PRSS8, PRTG, PRTN3, PSMD10, PSMD3, PSME3, PTBP2, PTDSS1, PTEN, PTGER3, PTGES, PTGS1, PTGS2, PTPRA, PTPRG, PTPRZ1, PTX3, QPCT, QPCTL, RAB6A, RAB9A, RAC1, RAD9A, RAET1E, RAF1, RAI14, RAN, RB1, RBAK, RBFOX2, RBP2, REL, RELA, RELN, REN, REPIN1, REST, REV1, RFPL1, RFPL2, RFPL3, RFPL4A, RFPL4AL1, RFPL4B, RFXANK, RFXAP, RHO, RIPK1, RIPK2, RIPK4, RNASEL, RNF112, RNF135, RNF186, RNF39, RPS25, RPS6KA3, RREB1, RUNX1T1, RUNX2, RXRA, RXRB, S100A10, S100A14, S100A2, S100A4, SACK1F, SAMD7, SCAND1, SCAND3, SCGB2B2, SCN5A, SCP2, SDK1, SEC11A, SEC11C, SEC61G, SELE, SEMA3D, SEMA3E, SEMA4A, SEMA4C, SEMA4F, SEMA5A, SEMA5B, SEMA6C, SEMA6D, SEMA7A, SERINC3, SERPINE1, SETBP1, SETD1A, SETD1B, SETDB1, SETDB2, SETMAR, SFN, SH2D2A, SH3KBP1, SH3RF3, SHANK1, SHANK2, SIRT1, SIVA1, SLC12A2, SLC12A3, SLC12A6, SLC12A8, SLC12A9, SLC22A5, SLC25A48, SLC2A4, SLC32A1, SLC35A1, SLC36A2, SLC36A3, SLC36A4, SLC37A2, SLC38A1, SLC38A10, SLC38A11, SLC38A6, SLC38A7, SLC38A8, SLC38A9, SLC39A6, SLC44A1, SLC44A2, SLC44A3, SLC44A5, SLC5A12, SLC5A5, SLC5A6, SLC5A8, SLC6A2, SLC6A3, SLC6A4, SLC7A11, SLC7A13, SLC7A14, SLC7A3, SLC7A5, SLC7A6, SLC7A7, SLC8B1, SLCO2A1, SLPI, SMAD2, SMAD3, SMAD7, SMAD9, SMC1A, SMYD1, SMYD4, SMYD5, SNAPC3, SNCA, SNCAIP, SNUPN, SOD1, SOWAHC, SP1, SP110, SP140, SP140L, SP2, SP3, SP4, SP5, SP6, SP8, SP9, SPDEF, SPI1, SPOCK1, SPRR2D, SRC, SRPX2, SS18L2, ST14, STAC, STAR, STAT1, STAT2, STAT3, STAT5B, STEAP1, STK25, STXBP3, SUMO4, SUV39H1, SYK, SYNPO, TAC1, TACR1, TAF7, TAGLN2, TANC1, TANC2, TARDBP, TCF20, TCFL5, TEK, TEP1, TERF2, TERT, TF, TFDP1, TFRC, TGFA, TGFB1, TGFBR3, TGIF1, TH, THOC1, TIMM17A, TIMP1, TIMP3, TIMP4, TINAGL1, TIPARP, TLR4, TM7SF2, TMEM41B, TMPRSS11A, TMPRSS11B, TMPRSS11D, TMPRSS11E, TMPRSS11F, TMPRSS12, TMPRSS13, TMPRSS15, TMPRSS2, TMPRSS3, TMPRSS4, TMPRSS5, TMPRSS6, TMPRSS7, TMPRSS9, TNF, TNFRSF10A, TNFRSF1A, TNFRSF25, TNFRSF6B, TNFSF10, TNFSF11, TNFSF14, TNKS, TNKS2, TOB1, TONSL, TOP1, TOP2A, TOPBP1, TP53, TPI1, TPSAB1, TPSD1, TPSG1, TRAF3, TRAF4, TREM1, TRIB1, TRIB2, TRIM10, TRIM11, TRIM15, TRIM17, TRIM26, TRIM31, TRIM34, TRIM4, TRIM40, TRIM41, TRIM43, TRIM48, TRIM49, TRIM49B, TRIM49C, TRIM51, TRIM58, TRIM6-TRIM34, TRIM60, TRIM61, TRIM64B, TRIM64C, TRIM66, TRIM68, TRIM69, TRIM7, TRIM72, TRIM73, TRIM74, TRIML1, TRIML2, TRIP11, TRNP1, TRPM2, TRPV1, TRPV2, TRPV3, TRPV4, TRPV5, TRPV6, TSHR, TWIST1, TYR, TYW1, UACA, UBA2, UBE2I, UCP1, UFM1, UNC119, UNC5B, UQCRFS1, USH2A, VCAM1, VCAN, VEGFA, VEGFD, VIM, VNN1, VRK2, VSIG4, VTCN1, WIZ, WNT5A, WNT7B, XDH, XIAP, XPO5, YES1, YY2, ZBTB12, ZBTB14, ZBTB2, ZBTB22, ZBTB26, ZBTB3, ZBTB32, ZBTB33, ZBTB34, ZBTB37, ZBTB39, ZBTB4, ZBTB40, ZBTB41, ZBTB42, ZBTB43, ZBTB44, ZBTB45, ZBTB46, ZBTB47, ZBTB48, ZBTB49, ZBTB5, ZBTB6, ZBTB7B, ZBTB8A, ZBTB9, ZCCHC9, ZDHHC13, ZDHHC17, ZFAT, ZFP1, ZFP14, ZFP2, ZFP28, ZFP3, ZFP30, ZFP37, ZFP41, ZFP42, ZFP57, ZFP62, ZFP64, ZFP69, ZFP69B, ZFP82, ZFP90, ZFP91, ZFP92, ZFPM1, ZFPM2, ZFR, ZIC1, ZIC3, ZIC4, ZIC5, ZIK1, ZIM3, ZKSCAN2, ZKSCAN3, ZKSCAN4, ZKSCAN5, ZKSCAN7, ZKSCAN8, ZMYND8, ZNF100, ZNF101, ZNF106, ZNF107, ZNF112, ZNF114, ZNF121, ZNF124, ZNF132, ZNF133, ZNF134, ZNF135, ZNF136, ZNF138, ZNF14, ZNF140, ZNF142, ZNF143, ZNF146, ZNF154, ZNF155, ZNF157, ZNF16, ZNF160, ZNF169, ZNF17, ZNF174, ZNF175, ZNF18, ZNF181, ZNF184, ZNF189, ZNF19, ZNF197, ZNF20, ZNF205, ZNF208, ZNF211, ZNF213, ZNF214, ZNF215, ZNF22, ZNF221, ZNF222, ZNF223, ZNF224, ZNF225, ZNF227, ZNF23, ZNF230, ZNF233, ZNF234, ZNF235, ZNF236, ZNF24, ZNF248, ZNF25, ZNF250, ZNF251, ZNF253, ZNF254, ZNF256, ZNF257, ZNF263, ZNF264, ZNF268, ZNF273, ZNF276, ZNF28, ZNF280A, ZNF280C, ZNF280D, ZNF281, ZNF283, ZNF284, ZNF286A, ZNF287, ZNF292, ZNF296, ZNF3, ZNF30, ZNF300, ZNF302, ZNF304, ZNF311, ZNF317, ZNF319, ZNF32, ZNF320, ZNF322, ZNF324, ZNF324B, ZNF329, ZNF333, ZNF334, ZNF335, ZNF33A, ZNF34, ZNF341, ZNF343, ZNF345, ZNF347, ZNF35, ZNF350, ZNF354A, ZNF354B, ZNF354C, ZNF362, ZNF366, ZNF37A, ZNF382, ZNF383, ZNF384, ZNF391, ZNF394, ZNF396, ZNF397, ZNF398, ZNF404, ZNF407, ZNF408, ZNF41, ZNF410, ZNF414, ZNF415, ZNF416, ZNF417, ZNF418, ZNF419, ZNF420, ZNF423, ZNF425, ZNF426, ZNF429, ZNF43, ZNF431, ZNF432, ZNF433, ZNF436, ZNF439, ZNF440, ZNF441, ZNF444, ZNF445, ZNF446, ZNF449, ZNF454, ZNF460, ZNF461, ZNF462, ZNF467, ZNF468, ZNF469, ZNF470, ZNF471, ZNF473, ZNF479, ZNF48, ZNF480, ZNF483, ZNF484, ZNF485, ZNF486, ZNF490, ZNF491, ZNF493, ZNF496, ZNF497, ZNF500, ZNF501, ZNF502, ZNF507, ZNF510, ZNF512, ZNF513, ZNF514, ZNF516, ZNF517, ZNF518B, ZNF519, ZNF521, ZNF524, ZNF525, ZNF526, ZNF527, ZNF528, ZNF529, ZNF530, ZNF532, ZNF534, ZNF536, ZNF540, ZNF541, ZNF543, ZNF546, ZNF547, ZNF548, ZNF549, ZNF550, ZNF551, ZNF552, ZNF554, ZNF555, ZNF556, ZNF557, ZNF558, ZNF559, ZNF559-ZNF177, ZNF560, ZNF563, ZNF564, ZNF565, ZNF566, ZNF567, ZNF568, ZNF569, ZNF57, ZNF570, ZNF571, ZNF572, ZNF574, ZNF575, ZNF576, ZNF577, ZNF578, ZNF579, ZNF580, ZNF581, ZNF582, ZNF583, ZNF584, ZNF585A, ZNF585B, ZNF586, ZNF587, ZNF587B, ZNF589, ZNF592, ZNF594, ZNF596, ZNF597, ZNF599, ZNF600, ZNF605, ZNF606, ZNF607, ZNF610, ZNF611, ZNF613, ZNF614, ZNF615, ZNF616, ZNF619, ZNF620, ZNF621, ZNF624, ZNF625, ZNF626, ZNF628, ZNF629, ZNF630, ZNF641, ZNF644, ZNF646, ZNF648, ZNF649, ZNF652, ZNF653, ZNF655, ZNF66, ZNF660, ZNF662, ZNF664, ZNF667, ZNF668, ZNF669, ZNF670, ZNF671, ZNF672, ZNF674, ZNF675, ZNF676, ZNF677, ZNF678, ZNF679, ZNF680, ZNF681, ZNF682, ZNF684, ZNF687, ZNF688, ZNF689, ZNF69, ZNF695, ZNF696, ZNF697, ZNF699, ZNF70, ZNF700, ZNF701, ZNF705A, ZNF705B, ZNF705D, ZNF705G, ZNF707, ZNF708, ZNF709, ZNF71, ZNF710, ZNF711, ZNF713, ZNF714, ZNF716, ZNF721, ZNF724, ZNF726, ZNF728, ZNF729, ZNF732, ZNF736, ZNF737, ZNF738, ZNF740, ZNF746, ZNF747, ZNF749, ZNF75A, ZNF75D, ZNF76, ZNF763, ZNF764, ZNF765, ZNF766, ZNF77, ZNF770, ZNF771, ZNF772, ZNF773, ZNF774, ZNF775, ZNF776, ZNF777, ZNF778, ZNF780A, ZNF780B, ZNF782, ZNF783, ZNF784, ZNF785, ZNF786, ZNF787, ZNF789, ZNF790, ZNF791, ZNF792, ZNF793, ZNF799, ZNF80, ZNF800, ZNF805, ZNF808, ZNF81, ZNF813, ZNF814, ZNF816, ZNF816-ZNF321P, ZNF823, ZNF827, ZNF829, ZNF83, ZNF831, ZNF835, ZNF836, ZNF837, ZNF841, ZNF843, ZNF844, ZNF845, ZNF846, ZNF850, ZNF852, ZNF853, ZNF860, ZNF862, ZNF865, ZNF878, ZNF879, ZNF880, ZNF90, ZNF92, ZNF93, ZNF98, ZNF99, ZSCAN1, ZSCAN10, ZSCAN12, ZSCAN16, ZSCAN18, ZSCAN2, ZSCAN21, ZSCAN22, ZSCAN23, ZSCAN25, ZSCAN29, ZSCAN30, ZSCAN31, ZSCAN32, ZSCAN4, ZSCAN5A, ZSCAN5B, ZSCAN5C, ZSCAN9, ZXDA, ZXDB, ZXDC
